Source: Rummagene, which extracts columns of genes from supplementary tables. Genes are given as human symbols even where the study used another organism, and not in the table's order.

Genes (14): AGTPBP1 AP3B1 ARL8B AXDND1 BMS1 HEBP1 KCTD9 MED17 MINDY3 PHLDB2 PRPF18 REV3L UBXN2A VPS72
Column: 41598_2019_Article_57404.nxml--host_gene
Caption: A total of 3**2**  Down-regulated circRNAs in LCG and MCGKCTD9HEBP1MED17AXDND1PRPF18PHLDB2UBXN2AFAM188AREV3LBMS1ARL8BAP3B1VPS72AGTPBP1

Paper: PMC6965140
